Paper: PMC6284063
Source: Rummagene, which extracts columns of genes from supplementary tables. Genes are given as human symbols even where the study used another organism, and not in the table's order.

Column: fimmu-09-02834.nxml--Gene
Caption: out with previously recovered genetic material. Specific primers were used for each gene (Table **1**)  Primer sequence and length of the amplified productCTL4CTL6HNTTEP1PPO1LRIM1HK2PFKPTNFAIL6
Genes (6): HK2 IL6 PFKP SLC44A4 TEP1 TNF
